Source: Rummagene, which extracts columns of genes from supplementary tables. Genes are given as human symbols even where the study used another organism, and not in the table's order.

Genes (10): NPM1, CDKN2A, LRATD2, GAPDH, E2F1, CCND1, CDK6, E2F2, E2F3, CDK4
Column: 41420_2022_984_MOESM2_ESM.doc-0-Gene_name; 41420_2022_984_MOESM1_ESM.doc-0-Gene_name
Caption: Table S1-2, Figure S1-8

Paper: PMC8993864
